Source: Rummagene, which extracts columns of genes from supplementary tables. Genes are given as human symbols even where the study used another organism, and not in the table's order.

Genes (5): C2 SUPT20H C4A C3 C6
Column: ml4c00545.nxml-Table_3-Compound

Paper: PMC11912270
